Paper: PMC7236002
Source: Rummagene, which extracts columns of genes from supplementary tables. Genes are given as human symbols even where the study used another organism, and not in the table's order.

Column: diagnostics-10-00250.nxml--Mutational_Status_MiSeq; diagnostics-10-00250.nxml--Mutational_Status_GeneStudio_S5
Caption: routine clinical samples is fully consistent with the data reported in the literature [1,4,12,32,34,35,37,38,39] (**Table 5**)  Comparison of the custom-designed multi-gene panel mutational results with literature reference dataBrain neoplasmsIDH2NSCLCsKRASCRCsNRASBRAFThyroid nodulesHRASPIK3CATP53TERTMelanomasc-KitPancreatic lesions
Genes (9): BRAF, CTNNB1, EGFR, H3-3A, IDH1, KRAS, RET, SMAD4, TP53

Column: diagnostics-10-00250.nxml--Genes_Evaluated
Genes (19): BRAF, CTNNB1, EGFR, EIF1AX, GNAS, H3-3A, HRAS, IDH1, IDH2, KRAS, MED12, NRAS, PIK3CA, PTEN, RET, RNF43, SMAD4, TERT, TP53
